Paper: PMC12715255
Gene lists read by software from the paper's tables and supplementary files (Rummagene). Names were converted to human gene symbols, whatever the organism studied; row order is not kept.

Column: 41598_2025_27605_MOESM1_ESM.docx-1-Gene_name
Genes (57): A2M, ALPL, ANK3, ANXA3, APIP, BICD1, CA3, CCN4, COG2, COL12A1, COMP, CRMP1, FCGR3B, FXYD6, GALNT18, GSTZ1, HLA-DPB1, HP, HSPA6, KLKB1, KRT1, KRT5, KRT9, LBP, LGALS1, LOXL2, LPA, MAGEC3, MATN2, MGP, MYH1, MYO1F, NCAM1, NUDT10, ORM2, PLOD2, PTGIS, PTGS1, PVALB, PZP, RPL14, SAA2-SAA4, SACS, SERPIND1, SERPINE1, SERPING1, SFRP1, SH3BGRL2, SLC2A4, SLC44A2, SYNM, TGFBI, THBS1, THBS4, TNXB, UBR4, XRCC1

Column: 41598_2025_27605_MOESM1_ESM.docx-2-Unnamed_2
Genes (63): ACE, ACE2, AIF1L, AKAP12, ANPEP, ASCC2, BLOC1S3, CD248, CORIN, CXCL8, EFNB1, ELP5, ERAP2, FAM120B, FOXO1, GALM, GLUL, GSTM1, GSTM4, GSTT2B, HLA-A, HLA-B, HLA-C, HSD11B1, HTATIP2, INF2, ITPK1, LASP1, LDB3, LGMN, LILRB5, MAP3K5, MELTF, MME, MT-CYB, NAGLU, NEFM, NTAN1, PFKFB2, PPIL3, PPP1R11, PYGB, RBM3, RNPEP, RRAD, RRBP1, S100A4, S1PR3, SASH1, SEC11C, SERPINB1, SF3B4, SLC35D1, SLC47A1, SOWAHC, SUMF2, TGM2, TPPP, TPPP3, TXNL4A, UBXN6, USP16, ZFYVE21

Column: 41598_2025_27605_MOESM1_ESM.docx-3-Gene_name
Genes (115): A1BG, AEBP1, ALDH1B1, ALPL, AMBP, ANK3, ANXA3, APOC3, ASPN, BGN, BICD1, C5, CA3, CCM2, CCN1, CCN2, CCN4, CD200, CDH2, CFH, COL12A1, COL15A1, COMP, CRIM1, CTNNAL1, DAAM2, DAPP1, DNAH5, DYNC2H1, FBLN1, FBN2, FGL2, FILIP1L, FN1, FXYD6, GALNT18, GALNT7, GAS6, GPX3, GSTZ1, HLA-DPB1, HP, IGFBP7, IL4I1, ITIH1, ITIH2, LAMA2, LBP, LGALS3, LGALS8, LOXL2, LPA, LTBP1, LTBP2, LTBP4, MACROH2A1, MATN2, MDK, MFAP4, MFGE8, MGP, MMAB, MMP19, MT-CO1, MXRA5, MYO1F, NCAM1, NIBAN1, NPNT, PCP4, PDK1, PHGDH, PLOD2, PLSCR1, POSTN, PTGIS, PTGS1, PTX3, PZP, RNASET2, RPL14, S100P, SAA2-SAA4, SEPTIN6, SERPINB5, SERPINE1, SFRP1, SH3BGRL2, SLC16A7, SLC20A2, SLC25A23, SLC25A4, SLC2A4, SLC30A7, SLC44A2, SRPX, SRR, SULF1, SYNM, SYPL2, TACSTD2, TGFB2, TGFBI, THBS1, THBS2, THBS4, TIMP1, TINAGL1, TNC, TNXB, TWSG1, UTP3, VCAN, VWA1, ZFYVE26

Column: 41598_2025_27605_MOESM1_ESM.docx-4-2
Genes (110): ACE, ACE2, ADISSP, AFAP1L2, AKAP12, AKAP7, ALDH3B1, ANPEP, AOX1, AP1G2, ASCC2, ASPA, B2M, BTN3A3, CA12, CALCRL, CAST, CD248, CDH11, CFL1, CLUH, CRIP1, CRPPA, CSN1S1, CTSH, DECR2, DPP4, EARS2, EFNB1, ELP5, ENOSF1, EPB41L3, EPHX2, EPM2AIP1, ERAP2, FABP3, FABP5, FCGRT, FOXO1, GALM, GP1BB, GPNMB, GSTM1, GSTM4, GSTM5, GSTT2B, HEATR3, HLA-A, HLA-B, HLA-C, HLA-DRB1, HTATIP2, IGFBP5, KIAA1191, LHPP, LILRB5, LYVE1, MAP3K5, MEIS1, MME, MT-CYB, NAGLU, NEFM, NFIC, NHS, NQO1, NQO2, NR2F2, NTAN1, PBX1, PCBP3, PCTP, PDE2A, PDLIM1, PGM2, PHACTR2, PLCL1, PPIL3, PPP1R2, PRPS2, PSMB10, PSMB8, PSME3IP1, PTGR2, PTMS, PTPRG, PYGB, RNPEP, RRBP1, S100A4, S1PR3, SASH1, SCARA5, SELENBP1, SERPINB1, SLC47A1, SLC9A9, SLCO2A1, SUMF2, TGFBR3, TGM2, TNFAIP2, TPPP, TPPP3, TPSB2, TRIM32, TRUB1, TXNL4A, VWF, ZFR

Column: 41598_2025_27605_MOESM1_ESM.docx-5-Unnamed_2
Genes (73): A2M, AEBP1, ALPL, AMBP, ANK3, ANXA3, ASPN, BGN, CA3, CCN2, CCN4, CD200, CDH2, CFH, CLEC11A, COL12A1, COL15A1, COMP, CRMP1, DAPP1, DYNC2H1, FBN2, FGL2, FZD1, FZD2, GALNT18, GSTZ1, HLA-DPB1, HP, ITIH1, LOXL2, LPA, LTBP2, MATN2, MDK, MGP, MMAB, MMP19, MTHFD2, MYL1, MYO1F, NCAM1, NUDT10, PDK1, PHGDH, PI16, PLOD2, PTGIS, PTGS1, PVALB, RNASET2, RPL14, SAA2-SAA4, SEPTIN6, SERPINE1, SFRP1, SH3BGRL2, SLC16A3, SLC16A7, SLC2A4, SLC30A7, SRR, STK10, SYNM, TGFB2, TGFBI, THBS1, THBS2, THBS4, TIMP1, TNXB, UBR4, ZFYVE26

Column: 41598_2025_27605_MOESM1_ESM.docx-6-Unnamed_2
Genes (57): ABLIM3, ACE, ACE2, AKAP12, ASCC2, CA12, CALCRL, CD248, EFNB1, ELP5, ENOSF1, EPB41L3, EPPK1, ERAP2, FAM120B, FCGRT, GALM, GP1BB, GSTM1, GSTM4, GSTT2B, HLA-A, HLA-B, HLA-C, HTATIP2, IGFBP5, KATNB1, KIAA1191, LILRB5, LYVE1, MME, MT-CYB, NAGLU, NEFM, NQO1, NQO2, PCTP, PDLIM1, PLCL1, PPIL3, PRPS2, PYGB, RNPEP, RRBP1, S100A4, SASH1, SELENBP1, SERPINB1, SLC47A1, SLCO2A1, SUMF2, TGFBR3, TGM2, TNFAIP2, TPPP, TPPP3, TXNL4A

Column: 41598_2025_27605_MOESM1_ESM.docx-7-Unnamed_1
Genes (108): A1BG, AAR2, AEBP1, AMBP, ANXA3, APIP, APOC3, ASPN, ATP9A, BGN, CA3, CCDC80, CCN1, CCN2, CD200, CES1, COL12A1, COL15A1, COMP, CRIM1, CTNNAL1, DCD, DDX21, DYNC2H1, FBN2, FGL2, FLNA, FXYD6, GALNT18, GLS, GNAI1, GPAT4, GPC4, GSTZ1, HLA-DPB1, HP, IGFBP7, ITGA7, ITIH1, ITIH2, JAM2, KIAA1210, KIAA1671, KRT1, KRT10, KRT2, KRT5, KRT9, LAMA2, LOXL2, LPA, LTBP2, LTBP4, LUM, MATN2, MCM8, MDK, MFAP4, MGP, MGST2, MMAB, MMP19, MT1E, MTHFD2, NEFL, NIBAN1, NUDT10, OGN, PDK1, PHGDH, PLOD2, POSTN, PRELP, PTGFRN, PTGIS, PTGS1, PTX3, PZP, RARRES2, RNASET2, SAA2-SAA4, SEPTIN6, SERPINE1, SH3BGRL2, SLC16A7, SLC25A4, SLC30A7, SLC44A2, SMG1, SMOC1, SULF1, SYNM, SYPL2, TGFBI, THBS1, THBS3, THBS4, TIMP1, TINAGL1, TMEM106B, TNXB, TSPAN15, TUFT1, TWSG1, UQCR10, VCAN, XRCC1, ZFYVE26

Column: 41598_2025_27605_MOESM1_ESM.docx-8-Unnamed_2
Genes (101): ABLIM1, ACE, ACE2, ACYP1, ADD2, ADISSP, AHSP, AKAP12, ALDH1A2, ALDH3B1, ALG14, ANK1, ANPEP, ANXA11, ARG1, ARHGAP4, ASCC2, B2M, BLVRB, CA1, CA12, CA2, CASP6, CCDC43, CD248, CDC42EP4, DMTN, EFNB1, ENOSF1, EPB41L3, EPPK1, ERAP2, FABP3, FABP5, FBXO7, FOXO1, GALM, GLUL, GNLY, GP1BB, GPR161, GSTM1, GSTM4, GSTT2B, HBB, HBD, HLA-A, HLA-B, HLA-C, HSD11B1, HTATIP2, IGFBP5, KATNB1, KIAA1191, KRT19, KRT8, LILRB5, LSM14B, MME, NAGLU, NEFM, NMRAL1, NOL3, NQO1, NQO2, NR2C2AP, NR2F2, NT5C3A, PCBP3, PDLIM1, PLCL1, PPIL3, PPP1R2, PRPS2, PSMG1, PTMS, PYGB, RBM3, RNPEP, RPGR, RRBP1, S100A4, SASH1, SELENBP1, SERPINB1, SHMT1, SLC4A1, SLC9A9, SMYD5, SPTA1, SPTB, TGFBR3, TMSB10, TPPP, TPPP3, TXN, TYMP, UBAC1, UBXN6, UCHL3, ZNF648

Column: 41598_2025_27605_MOESM1_ESM.docx-9-Unnamed_2
Genes (77): AEBP1, ANXA3, ASPN, BGN, CA3, CDH2, CDK2AP2, CES1, COL12A1, COL15A1, COL16A1, COMP, CRMP1, CTNNAL1, DAAM2, DAPP1, FBN2, FXYD6, GALNT18, GLS, GPC4, GSTZ1, IL4I1, ITIH1, JAM2, KIAA1210, KRT1, KRT10, KRT5, KRT9, KYAT3, LOXL2, LTBP1, LTBP2, LTBP4, MACROH2A1, MATN2, MCM8, MGP, MMAB, MMP19, MTHFD2, MYH10, MYH9, NEFL, NIBAN1, OGN, PDK1, PHGDH, PLOD2, POSTN, PTGIS, PTGS1, PTX3, RANBP9, RNASET2, SAA2-SAA4, SEPTIN6, SERPINE1, SH3BGRL2, SLC16A7, SLC30A7, SLC44A2, SMOC1, SOD3, SSPN, SYNM, SYPL2, TGFBI, THBS1, THBS3, THBS4, TNXB, TWSG1, VWA1, XRCC1, ZFYVE26

Column: 41598_2025_27605_MOESM1_ESM.docx-10-Unnamed_2
Genes (107): ABLIM3, ACE, ACE2, ADD2, ADISSP, AHSP, AKAP12, ALDH1A2, ALDH3B1, ALDOB, ANK1, AOX1, ARG1, ASCC2, ASPA, B2M, BLOC1S3, CA1, CA12, CA2, CA3, CALCRL, CASP6, CAST, CD248, CDC42EP4, CORIN, CRYAB, EFNB1, ELP5, ENOSF1, EPB41L3, EPB42, EPPK1, ERAP2, FABP3, FABP5, FBXO7, FCGRT, FOXO1, GALM, GLUL, GP1BB, GPR161, GSTM1, GSTM4, GSTT2B, HBB, HBD, HBM, HLA-A, HLA-B, HLA-C, HLA-DPB1, HLA-DRB1, HSD11B1, HTATIP2, IFT140, IGFALS, IGFBP5, IQGAP2, ITPK1, KATNB1, KIAA1191, LILRB5, LOC102723407, LYVE1, MME, MRC1, NAGLU, NAPRT, NMI, NMRAL1, NQO1, NQO2, P2RX1, PCBP3, PCTP, PDE2A, PDLIM1, PHACTR2, PIR, PLCL1, PPIL3, PRPS2, PYGB, RNPEP, RRBP1, S100A4, SCARA5, SELENBP1, SERPINB1, SHMT1, SIGLEC1, SLC9A9, SLCO2A1, SPTA1, SUMF2, TANC1, TGFBR3, TNFAIP2, TNFAIP8, TPPP, TPPP3, TRIM32, TRUB1, ZNF648

Column: 41598_2025_27605_MOESM1_ESM.docx-11-Unnamed_2
Genes (99): A1BG, A2M, AEBP1, ALPL, AMBP, ANK3, ANXA3, APIP, APOC3, ASPN, BGN, BICD1, CA3, CCN1, CCN2, CCN4, CD200, CDH2, CFH, COL12A1, COL15A1, COMP, CRIM1, CRMP1, CTNNAL1, DAAM2, DAPP1, DYNC2H1, FBN2, FGL2, FXYD6, GALNT18, GSTZ1, HLA-DPB1, HP, IGFBP7, IL4I1, ITIH1, ITIH2, KRT1, KRT5, KRT9, LAMA2, LBP, LOXL2, LPA, LTBP1, LTBP2, LTBP4, MACROH2A1, MATN2, MDK, MFAP4, MGP, MMAB, MMP19, MYO1F, NCAM1, NIBAN1, NUDT10, PDK1, PHGDH, PLOD2, POSTN, PTGIS, PTGS1, PTX3, PVALB, PZP, RNASET2, RPL14, SAA2-SAA4, SEPTIN6, SERPINE1, SFRP1, SH3BGRL2, SLC16A7, SLC25A4, SLC2A4, SLC30A7, SLC44A2, SRR, SULF1, SYNM, SYPL2, TGFB2, TGFBI, THBS1, THBS2, THBS4, TIMP1, TINAGL1, TNXB, TWSG1, UBR4, VCAN, VWA1, XRCC1, ZFYVE26

Column: 41598_2025_27605_MOESM1_ESM.docx-12-Unnamed_2
Genes (104): ABLIM3, ACE, ACE2, ADD2, ADISSP, AHSP, AKAP12, ALDH1A2, ALDH3B1, ANK1, ANPEP, AOX1, ARG1, ASCC2, ASPA, B2M, BLOC1S3, CA1, CA12, CA2, CALCRL, CASP6, CAST, CD248, CDC42EP4, CORIN, EFNB1, ELP5, ENOSF1, EPB41L3, EPPK1, ERAP2, FABP3, FABP5, FAM120B, FBXO7, FCGRT, FOXO1, GALM, GLUL, GP1BB, GPR161, GSTM1, GSTM4, GSTT2B, HBB, HBD, HLA-A, HLA-B, HLA-C, HLA-DRB1, HSD11B1, HTATIP2, IGFBP5, ITPK1, KATNB1, KIAA1191, LILRB5, LYVE1, MAP3K5, MME, MT-CYB, NAGLU, NEFM, NMRAL1, NQO1, NQO2, NR2F2, NTAN1, PCBP3, PCTP, PDE2A, PDLIM1, PHACTR2, PLCL1, PPIL3, PPP1R2, PRPS2, PTMS, PYGB, RBM3, RNPEP, RRBP1, S100A4, S1PR3, SASH1, SCARA5, SELENBP1, SERPINB1, SHMT1, SLC47A1, SLC9A9, SLCO2A1, SPTA1, SUMF2, TGFBR3, TGM2, TNFAIP2, TPPP, TPPP3, TRIM32, TRUB1, TXNL4A, UBXN6

Column: 41598_2025_27605_MOESM1_ESM.docx-36-Unnamed_2
Genes (10): CDH2, CFH, EFEMP1, FGF1, LTBP1, P2RY14, RPL14, SLC16A3, SLC20A2, TGFB2

Column: 41598_2025_27605_MOESM1_ESM.docx-43-Gene
Genes (68): A2M, AFM, AHSG, ALB, AMBP, APOA1, APOA2, APOL1, ASIC5, AZGP1, C2, C3, C4A, C6, C8A, C9, CD5L, CFD, CFHR2, CFI, CLDN10, CLEC3B, COL8A2, CPB2, CPN1, CRP, ELK3, EOLA2, F11, GC, GSDMB, HELZ2, HLA-C, HP, HPR, HPX, IDH3A, IGL, INPP5D, JCHAIN, KNG1, LCP2, LRRTM3, MOCS1, MT-ATP8, NKX1-2, NUP98, ORM1, ORM2, PNCK, PRG2, RBP4, RPL10L, SERPINA1, SERPINA3, SERPINA7, SERPINC1, SERPIND1, SERPINF2, SHBG, SV2A, TF, TFAP2E, TOR3A, TTR, WDR4, XPNPEP3, ZMYM3

Column: 41598_2025_27605_MOESM1_ESM.docx-44-Gene
Genes (5): CCL2, CDKN1A, JUNB, MAP3K11, ZFP36
